Paper: PMC11187079
Source: Rummagene, which extracts columns of genes from supplementary tables. Genes are given as human symbols even where the study used another organism, and not in the table's order.

Column: DataSheet_2.csv--x
Genes (247): CYP2E1 MFAP2 MALL TTK NELL2 CDC25B KLK11 MCM6 IL1RN FSCN1 FOXM1 IL18 SLC24A3 LAMP3 RAD51AP1 COL5A2 PADI1 SPRR3 COL3A1 PLAGL1 PTHLH RMND5B NDRG2 PPP1R3C LPIN1 MAB21L4 COL1A1 PFN2 HLF IGFBP3 DOCK9 TGM3 FXR1 EPS8L2 MXD1 KIF14 CDH3 CLCA4 DYNLT3 TIMP1 SMAGP HPGD CXCR2 INHBA CXCL1 TRIP10 HSPB8 LAMB3 ZNF750 ECT2 APOBEC3B FADD SASH1 CDKN3 MCM4 EPHX3 RAI14 ECHDC2 KLK12 FANCI UBL3 ZNF185 PLAC8 GDPD3 KRT13 GABRP ALDH3A1 MMP10 ZNF426 PPL SCNN1A SERPINB4 GYS2 CYP2C18 PIM1 RANBP9 NNMT EPCAM ENAH ITGA6 RBP1 EHD3 DHRS1 LRRC8D MFHAS1 TGM1 ZDHHC13 PTPRK PTPRZ1 CRISP3 IFI6 CDA PAX9 EXPH5 MYO10 MUC1 CEACAM1 MYO6 SNAPC1 CTSC SECISBP2L CRNN SERPINB3 CALB1 ABLIM1 TGFBI CLIC3 NETO2 DUSP5 CYP4B1 SERPINB1 COL4A1 AQP3 COL1A2 CRABP2 TRIP13 LRP12 S100A14 PDLIM2 GPX3 PRSS3 ACP3 DTL MMP13 PHACTR2 ABLIM3 SPP1 UPK1A ODC1 ASPN ASPM FAT1 BLNK SNAI2 RFC4 SERPINH1 FST RORA TNC GPD1L ANO1 GALNT12 CD24 VOPP1 LAMC2 GREM1 ADH7 KRT4 PLAU RHCG SERPINB13 PUS7 NEBL ARK2N NMU CEACAM6 NUSAP1 IFI44L GINS1 CEACAM5 C1orf116 PTDSS1 PELI1 TIAM1 HEY1 ARPC1B EMP1 TMPRSS11E MMP1 GMNN TP53I3 CES2 FAP STK39 RAB11FIP1 IVL VPS37B MCM2 CAMK2N1 PDZD2 ENDOU COL6A3 ALOX12 MMP3 CYP3A5 PTK6 CITED2 TPX2 RAB25 MCM7 CNN3 BGN MMD DPY19L4 ATAD2 MMP9 SPARC SERPINB2 NUCB2 CRCT1 KLK13 PHLDA1 CWH43 ACTL6A SPRR1A LYPD3 TUSC3 ABHD5 PSCA SORT1 SLC25A32 GMPS KAT2B SPINK5 KIF20A HLTF ELOVL6 SULF1 MGLL PMEPA1 KANK1 KIF4A SLC20A1 PMM1 SCNN1B MMP12 AMIGO2 SULT2B1 VCAN THBS2 RRAGD SLURP1 MAL EVPL DNMT1 TMOD3 ECM1 PITX1 FUT3 SH3BP4 LUM KRT15 ESPL1 CEACAM7 PPFIA1 ANXA9 S100P
